Paper: PMC3038921
Gene lists read by software from the paper's tables and supplementary files (Rummagene). Names were converted to human gene symbols, whatever the organism studied; row order is not kept.

Column: 1471-2164-12-74.nxml--Name
Caption: Table **3**  Examples of disagreements between SILAC classification and our predictionsHSPA8RPS19HNRNPA3HMGB2RCC2Antigen KI-67
Genes (5): RPS19, HSPA8, RCC2, HMGB2, HNRNPA3
